Paper: PMC12814078
Source: Rummagene, which extracts columns of genes from supplementary tables. Genes are given as human symbols even where the study used another organism, and not in the table's order.

Column: main.nxml-Table_2-Gene
Genes (11): ATG5, ATG9A, EIF4EBP1, FABP1, FASN, GHR, IGF1, MTOR, RPL19, SOD1, SOD2

Column: main.nxml-Table_5-Gene
Genes (10): ATG5, ATG9A, EIF4EBP1, FABP1, FASN, GHR, IGF1, MTOR, SOD1, SOD2
